Source: Rummagene, which extracts columns of genes from supplementary tables. Genes are given as human symbols even where the study used another organism, and not in the table's order.

Genes (11): CLEC4D, CLEC4E, CTSZ, DUSP14, EREG, IL10, IL22, LGALS3, MC3R, NELFCD, TCIRG1
Column: v1.xml-Table_2-Gene

Paper: PMC7962542
